Paper: PMC12786107
Source: Rummagene, which extracts columns of genes from supplementary tables. Genes are given as human symbols even where the study used another organism, and not in the table's order.

Column: ijms-27-00137.nxml-Table_3-Gene_Symbol
Genes (5): COL1A1, GAPDH, TNMD, DCN, TNC
